Source: Rummagene, which extracts columns of genes from supplementary tables. Genes are given as human symbols even where the study used another organism, and not in the table's order.

Genes (5): B4GALNT1, HOXC11, NABP2, RNF41, TAFA1
Column: 12711_2025_1025_MOESM5_ESM.xlsx-ST16-Unnamed_26

Paper: PMC12857072
